Paper: PMC5372738
Source: Rummagene, which extracts columns of genes from supplementary tables. Genes are given as human symbols even where the study used another organism, and not in the table's order.

Column: biomolecules-07-00026.nxml--Homo_sapiens; biomolecules-07-00026.nxml--Mus_musculus
Caption: mouse and human homologs (excluding genes for the large multisubunit complexes elongator and KEOPS/EKC) (**Table 2**)  Sequence homologs of S. cerevisiae tRNA modification enzymes in S. pombe, mouse and human. Homologs of enzymes listed in [36] were identified by BLASTp analysis [151]CCA1DUS1LDUS2DUS3LDUS4TRIT1PUS1PUS4 (predicted)RPUSD2RPUSD4PUS7ADARB1/ADAR2ADAT2ADAT3THUMPD1NAT10THG1LTRMT1TRMT1LTRMT2ATRMT2BTARBP1NSUN2NOP2/NSUN1NSUN5NSUN4NSUN6NSUN3TRMT5TRMT6TRMT61ATRMT61BFTSJ1FTSJ2FTSJ3METTL1KIAA1456/Trm9LALKBH8TRMT10ATRMT10BTRMT10CTRMT11TRMT12TRMT13TRMT44METTL2METTL2BMETTL6METTL8TYW1TYW3TYW4
Genes (32): DUS2, ADAT2, TRMT11, PUS7, DUS1L, TYW2, TRMT5, DUS3L, PUS1, METTL1, TRMT44, LCMT2, FTSJ1, RPUSD4, TARBP1, ADAT3, NSUN2, TRMT1, TYW1, RPUSD2, TYW3, TRMT13, NAT10, TRMT10A, TRIT1, DUS4L, THUMPD1, TRMT61A, TRNT1, THG1L, TRMT2A, TRMT6
